Paper: PMC7969274
Source: Rummagene, which extracts columns of genes from supplementary tables. Genes are given as human symbols even where the study used another organism, and not in the table's order.

Column: medi-100-e24683.nxml--Unnamed_0; medi-100-e24683-s009.docx-0-Risk_gene
Caption: with prognostic prediction capacity from a total of 90 DEIRGs (see Figure, Supplemental Figure **1**)  Univariate and multivariate analysis of the 8 optimal IRGsGene IDAPLNCDK4CXCL2ESR1IL1RNPSMD2SEMA3FSPP1
Genes (8): APLN CDK4 CXCL2 ESR1 IL1RN PSMD2 SEMA3F SPP1

Column: medi-100-e24683-s009.docx-0-Correlated_IRGs
Caption: Supplemental Digital Content
Genes (37): AP3B1 APLN AR BCL10 CASP3 CAT CDC42 CDK4 CXCL2 ESM1 ESR1 GRB2 GRN HSP90AB1 HSPA8 IFNGR2 IL1RN LYN MALT1 MAPK1 MAPK3 NFKB1 NFYA NRAS PAK4 PLCG1 PLXNA1 PSMD10 PSMD14 PSMD2 PSMD3 PSME3 SEMA3F SEMA4C SPP1 TNFRSF21 TXLNA
